Paper: PMC11283067
Source: Rummagene, which extracts columns of genes from supplementary tables. Genes are given as human symbols even where the study used another organism, and not in the table's order.

Column: main.nxml-Table_2-Radiomics
Genes (8): TMEM100 BICDL1 RPE65 CABP4 EN2 PPP3CB FAM9C MYO15A

Column: main.nxml-Table_2-lncRNAs
Genes (5): PGBD5 SYN3 GUCA1A CLEC18C G0S2
